Source: Rummagene, which extracts columns of genes from supplementary tables. Genes are given as human symbols even where the study used another organism, and not in the table's order.

Genes (9): BTF3 FUBP1 HNRNPA2B1 PARK7 PCNA PEBP1 PFN1 SERBP1 TAGLN2
Column: ijms-14-23654-s001.pdf-1-Unnamed_1
Caption: of treated cells in the subG1 phase and by increased fraction of apoptotic cells (**Table S1 in Supplementary Information**)

Genes (12): CFL1 EIF3G EIF4H EIF5AL1 ENO1 HSPE1 PCBP1 PRDX3 RANBP1 RPS12 STIP1 TARDBP
Column: ijms-14-23654-s001.pdf-2-Unnamed_1
Caption: of treated cells in the subG1 phase and by increased fraction of apoptotic cells (**Table S1 in Supplementary Information**)

Genes (14): ANXA1 CCT3 DLD EIF3I EIF5AL1 FABP5 FKBP1A FKBP4 GAPDH HMGB1 HSD17B10 PRDX2 SHMT2 TCP1
Column: ijms-14-23654-s001.pdf-3-Unnamed_1
Caption: of treated cells in the subG1 phase and by increased fraction of apoptotic cells (**Table S1 in Supplementary Information**)

Paper: PMC3876069
